Gene lists read by software from the paper's tables and supplementary files (Rummagene). Names were converted to human gene symbols, whatever the organism studied; row order is not kept.

Genes (9): BRWD1, BTBD3, EFNA1, HDGF, KAT2A, KDM6A, MSI2, NDRG4, NET1
Column: mmc1.docx-9-Gene

Paper: PMC8243351
